Paper: PMC7607629
Gene lists read by software from the paper's tables and supplementary files (Rummagene). Names were converted to human gene symbols, whatever the organism studied; row order is not kept.

Column: 13059_2020_2186_MOESM3_ESM.xlsx-Sheet1-Table_S2_Dysregulated_genes_in_si-SEELA_and_si-SERINC2_group
Caption: showed that SEELA modulated enhancer activity to transcriptionally activate SERINC2 expression (Figs. 2 and **3**)  Additional file 3. Dysregulated genes in si-SEELA and si-SERINC2 group
Genes (53): EPAS1, ICAM1, SUMO2, NAP1L4, HABP4, ZW10, GANAB, MUC1, SERINC2, TMED3, CIAO2B, TTC21A, VAPA, SERPINI1, MT1E, TPM4, FOS, MIPEP, SMIM8, NAT10, MMP24OS, NDE1, SLC9D1, IL17RE, G3BP2, COMMD10, WDR82, CYP1B1, PACS1, VGLL4, GPR137B, SETD7, C3AR1, NRP1, TOMM5, CXCL8, MT1G, SIDT2, SLC7A11, PLXNA3, ZNF395, TMEM156, LEPROTL1, ZBTB34, MT2A, NOLC1, MED11, TMEM109, EMC6, OGFR, SMIM13, GNB2, ABCA3

Column: 13059_2020_2186_MOESM1_ESM.xlsx-Sheet1-Unnamed_5
Caption: the lncRNA expression profile and enhancer epigenetic profile. Starting from a verified set of **1**  Additional file 1. The selection of lnc-eRNAs
Genes (34): SRARP, MEF2C, HOXA6, SRGAP2C, AGTRAP, ARID4B, CMIP, PCED1B, JMJD1C, ATG7, DNAJC5B, DLEU7, IL10RB, ALDH1A3, PARP8, BABAM2, NKD2, BDH1, ATP10B, HOMER2, LEKR1, SACS, CALCA, SATB1, CLEC6A, KIF21B, FGR, NUDT7, RNF32, SMIM2, COQ2, SERINC2, TXNDC12, CXXC5
